Gene lists read by software from the paper's tables and supplementary files (Rummagene). Names were converted to human gene symbols, whatever the organism studied; row order is not kept.

Genes (46): CYC1, BCS1L, ATP5F1A, NDUFS1, COX8A, UQCC2, COX15, MT-CO3, LYRM7, MT-ND5, UQCRC2, COA3, MT-ND1, LRPPRC, MT-ND6, MT-ATP8, MT-ATP6, SDHD, COX5A, SDHA, COA7, COX6A1, COX10, PET100, MT-ND3, NDUFS2, ATP5F1E, SDHAF1, TMEM70, COXFA4, UQCC3, SDHB, MT-ND4, PET117, SURF1, NDUFAF2, UQCRQ, NDUFS4, NDUFV1, TACO1, COX20, TTC19, FASTKD2, SCO2, MT-CYB, COX6B1
Column: fnmol-15-974480.nxml--Unnamed_0
Caption: proteins and RNAs required for their expression (Craven et al., 2017; Figure 2 and **Table 1**)  Neurological diseases caused by protein variants involved in mitochondrial bioenergeticsComplex INDUFS4NDUFV1NDUFS1NDUFS2MT-ND1MT-ND3MT-ND4MT-ND5MT-ND6NDUFA12LNDUFAF12Complex IISDHASDHBSDHDSDHAF1Complex IIIMT-CYBUQCRQUQCRC2CYC1BCS1LLYRM7TTC19UQCC2UQCC3Complex IVMT-CO3NDUFA4COX4ICOX8ACOX5ACOX6ACOX6BCOX20SURF1COA3COA7SCO2LRPPRCCOX10COX15TACO1PET100FASTKD2PET117F1Fo-ATP SynthaseMT-ATP6MT-ATP8ATP5EATP5A1ATPAF2 (ATP12)TMEM70

Paper: PMC9489860
